Gene lists read by software from the paper's tables and supplementary files (Rummagene). Names were converted to human gene symbols, whatever the organism studied; row order is not kept.

Genes (10): CTRC, CYP7A1, LIPC, LIPF, PGC, PNLIP, PRSS1, SI, SLC5A1, TMPRSS15
Column: msw191.nxml--Gene
Caption: in PRSS1, and 10 in TMPRSS15 identified at the six genes in the cetaceans (**table 2**)  Positive Selection at 10 Cetacean Digestive Enzyme Genes Based on the Analysis of the All Mammals and Cetaceans-Only Data SetsCTRCCYP7A1LIPCLIPFPGCPNLIPPRSS1SISLC5A1TMPRSS15

Paper: PMC5100049
